Source: Rummagene, which extracts columns of genes from supplementary tables. Genes are given as human symbols even where the study used another organism, and not in the table's order.

Genes (8): U2AF2, PDCD2, SLIT3, RBM8A, CCDC124, PSMB1, BRSK1, VARS1
Column: 41467_2025_68163_MOESM12_ESM.xlsx-Fig_6_7_Fig_S11_fly_screen-Gene

Paper: PMC12881518
